Paper: PMC3865091
Gene lists read by software from the paper's tables and supplementary files (Rummagene). Names were converted to human gene symbols, whatever the organism studied; row order is not kept.

Column: pone.0082565.s004.xlsx-TARGETS-proteins_p_0_2
Caption: miRNA and proteins p≤0.01 (CTX) or p<0.05 (MB) and correlation ≥0.5 (CTX and MB) (**Table S1**)  miRNA target prediction analysis. IPA Target Filter module was used to associate detected miRNAs with experimentally observed and predicted mRNA targets encoding for the differentially expressed or coexpressed proteins identified with 2D-DIGE and mass spectrometry. Target information data were filtered by considering the following: for differential expression data, miRNA p<0.06 (CTX) or p<0.05 (MB) and proteins p≤0.2 (CTX and MB); for coexpression data, miRNA and proteins p≤0.01 (CTX) or p<0.05 (MB) and corr. ≥0.5 (CTX and MB).(XLSX)  Click here for additional data file
Genes (25): ABAT, ACTG1, ALAD, DNM1, DNM1L, DPYSL3, FKBP4, FLOT1, FNIP1, GPD1L, HBB, HNRNPA2B1, HSPA12A, HSPA8, HSPE1, PCBP2, PDHX, PEA15, PGAM1, PPP3CA, SNCA, STXBP1, THOP1, TKT, TUBB4A
